Paper: PMC9022641
Source: Rummagene, which extracts columns of genes from supplementary tables. Genes are given as human symbols even where the study used another organism, and not in the table's order.

Column: peerj-10-13275-s005.xlsx-Sheet2-Gene_Region
Caption: of insect mitogenomes, ranging from 78.80% in H. apollonia to 81.00% in E. trimenii (**Table S5**)  Nucleotide composition and biasNucleotide composition, AT and GC-skewness in complete mitogenomes, combined protein-coding genes, combined rRNAs, individual genes, and individual rRNAs of 12 new and two previously published African Saturniidae (Lepidoptera) species  Click here for additional data file
Genes (13): MT-ATP6, MT-ATP8, MT-CO1, MT-CO2, MT-CO3, MT-CYB, MT-ND1, MT-ND2, MT-ND3, MT-ND4, MT-ND4L, MT-ND5, MT-ND6

Column: peerj-10-13275-s004.xlsx-Sheet1-Unnamed_7
Caption: ND5, eight tRNAs and the two rRNAs are located on the minor (N) strand (**Table S4**)  Mitogenome featuresMain features of the complete mitogenomes of 12 African Saturniidae (Lepidoptera) species. N - minority strand; J –majority strand; IGN –number of intergenic nucleotides (negative values indicate overlapping genes)  Click here for additional data file
Genes (4): ATM, CGA, GGT1, TYR
